Paper: PMC8071022
Source: Rummagene, which extracts columns of genes from supplementary tables. Genes are given as human symbols even where the study used another organism, and not in the table's order.

Column: cancers-13-01887.nxml--Unnamed_0
Caption: The immunohistochemical results are presented in **Table 1**  PTEN, P53, MDM2 and AR immunohistochemical expression in canine normal prostate and PIA samplesPTENPIAP53MDM2AR
Genes (5): RICTOR AR TP53 MDM2 PTEN
